Source: Rummagene, which extracts columns of genes from supplementary tables. Genes are given as human symbols even where the study used another organism, and not in the table's order.

Genes (6): FMOD, HP, LTA, POMT1, TFF2, UBN1
Column: v1.xml-Table_1-Unnamed_0

Paper: PMC2629646
